Paper: PMC11965870
Source: Rummagene, which extracts columns of genes from supplementary tables. Genes are given as human symbols even where the study used another organism, and not in the table's order.

Column: pat-2025-0092-0002-541709.nxml-Table_1-Gene
Genes (13): MYT1L, KMT2D, DSCAM, ATM, IGLL5, TCHH, USH2A, CSMD3, AXDND1, BICRA, MYD88, CHD2, RBM43

Column: Supplementary_material-Suppl.1-s1.docx-5-Gene
Genes (20): OXNAD1, FLG, KMT2C, CHD2, MYT1L, MYD88, BICRA, CSMD3, USH2A, DNAH17, RBM43, DSCAM, TCHH, AXDND1, AHNAK2, PRAMEF2, KMT2D, COQ2, IGLL5, ATM
